Gene lists read by software from the paper's tables and supplementary files (Rummagene). Names were converted to human gene symbols, whatever the organism studied; row order is not kept.

Genes (26): CD14, CD19, CD24, CD27, CD28, CD38, CD4, CD8A, CEACAM8, ENTPD1, GAPDH, GATA3, HK2, KLRB1, KLRG1, MYC, NCAM1, NLRP3, PARP1, PTPRC, SIRT3, SLC2A1, TBX21, TFAM, VDAC1, XBP1
Column: 41467_2025_58494_MOESM4_ESM.xlsx-CyTOF_Abs-Target

Paper: PMC12009998
